Source: Rummagene, which extracts columns of genes from supplementary tables. Genes are given as human symbols even where the study used another organism, and not in the table's order.

Genes (82): AADAC, ABTB3, AKR1B10, ANLN, APOBEC3B, ASPM, BIRC5, CALD1, CCNB1, CCNB2, CD24, CDC20, CDK1, CDKN3, CENPH, CEP55, CLU, CNIH3, COL4A2, CORO2B, CTSS, CXCL5, DCBLD2, DEPDC1, DLGAP5, DUSP6, EHF, F2RL1, GALNT15, GDF15, GK, GPAT3, H1-2, H2BC12L, H4C8, HMMR, HSD11B1, ID4, IL13RA2, IL24, ITGA11, KCNJ2, KIF11, KIF20A, KNL1, KYNU, LRRN3, MDM2, MEGF6, MMP1, MMP10, MMP3, MYH10, NEFL, NEK2, NREP, NUF2, NUSAP1, OXTR, PBK, PCLAF, PDK4, PLAU, PRC1, PTN, RAB27B, RRAD, RRM2, SERPIND1, SHCBP1, SHROOM3, SLC16A6, SORBS1, SPP1, ST3GAL6, ST6GALNAC5, SYNPO2, THBD, TK1, TOP2A, TRIP13, UBE2C
Column: ijms-26-03816.nxml-Table_1-Gene_Symbol

Paper: PMC12028024
